Paper: PMC4940807
Source: Rummagene, which extracts columns of genes from supplementary tables. Genes are given as human symbols even where the study used another organism, and not in the table's order.

Column: CAM4-4-1884.nxml--Official_symbol
Caption: Table **3**  Summary from Pareto‐efficient frontier genes and their related cancerRAGESPP1XISTRPS4Y1CYP1B1Genes from the analysis with data pertaining only to WomenFABP4MSMBCEACAM6SCGB1A1*Genes from the analysis with data pertaining only to MenFGGKRT15ADH1BCYP4B1
Genes (11): ADH1B, CEACAM6, CYP1B1, CYP4B1, FABP4, FGG, KRT15, MSMB, RPS4Y1, SCGB1A1, SPP1

Column: CAM4-4-1884.nxml--Gene_name
Genes (10): ADH1B, CEACAM6, CYP1B1, CYP4B1, FABP4, FGG, KRT15, MSMB, RPS4Y1, SPP1
